Paper: PMC7349254
Gene lists read by software from the paper's tables and supplementary files (Rummagene). Names were converted to human gene symbols, whatever the organism studied; row order is not kept.

Column: cells-09-01459.nxml--Gene_Symbol
Caption: performed to determine the mRNA expression of various genes using primer sequences listed in **Table 2**  Rat primer sequences for RT-qPCRChk1Chk2ATMMRE11RAD50NBS1RAD51BRCA1BRCA218S
Genes (6): BRCA2, BRCA1, MRE11, RAD50, RAD51, ATM
